Paper: PMC7277595
Gene lists read by software from the paper's tables and supplementary files (Rummagene). Names were converted to human gene symbols, whatever the organism studied; row order is not kept.

Column: animals-10-00797.nxml--Unnamed_2
Caption: Subsequently, the qRT-PCR analysis of target genes screened out in the in vitro experiment (**Table 5**)  Primers for real-time PCR analysis of target genes and casein in bovine mammary epithelial cellsCSN1S1RCSN1S2CSN2CSN3mTORJAK2STAT5S6K4EBP1GAPDHACTB
Genes (5): ARG1 CSN3 GLS OAT PRODH
